Paper: PMC10355694
Source: Rummagene, which extracts columns of genes from supplementary tables. Genes are given as human symbols even where the study used another organism, and not in the table's order.

Column: IPHB_61_2234000.pdf-3-Name
Genes (5): EGFR, MMP9, HIF1A, ALB, IGF1
